Source: Rummagene, which extracts columns of genes from supplementary tables. Genes are given as human symbols even where the study used another organism, and not in the table's order.

Genes (7): CA2, IFNG, PLPP1, PSAP, RBP4, SFN, VIM
Column: Table_4.XLSX-Sheet1-Supplemental_Table_S4_Validation_of_RNA-seq_results_by_using_q-PCR
Caption: showed good concordance in expression patterns determined by qRT-PCR and RNA-seq (Figure 3 and **Supplementary Table 4**)  Click here for additional data file

Genes (8): CA2, GAPDH, IFNG, PLPP1, PSAP, RBP4, SFN, VIM
Column: Table_3.XLSX-Sheet1-Supplemental_Table_S3_Primer_sequence_for_the_selected_genes_for_Real-time_RT-PCR
Caption: United States. A summary of primers and their corresponding annealing temperatures is outlined in **Supplementary Table 3**  Click here for additional data file

Paper: PMC7943634
